Paper: PMC11408267
Source: Rummagene, which extracts columns of genes from supplementary tables. Genes are given as human symbols even where the study used another organism, and not in the table's order.

Column: JCMM-28-e70096-s004.docx-0-Antibody
Genes (6): AKT1 INSR PPARG PTPN1 SCD SREBF1

Column: JCMM-28-e70096-s002.xlsx-Sheet1-Gene
Genes (1685): A2M AACS AADAC AATF ABCA1 ABCA8 ABCB11 ABCB4 ABCB6 ABCC2 ABCC3 ABCD1 ABCG1 ABCG2 ABCG5 ABCG8 ABHD5 ABO ACACA ACACB ACAD9 ACADL ACADM ACADVL ACAT1 ACBD3 ACE ACE2 ACKR3 ACLY ACO1 ACOT11 ACOT13 ACOX1 ACSL1 ACSL4 ACSL5 ACSS2 ACTB ACTR5 ACVR2B ADAM17 ADAMTS13 ADAMTS5 ADAMTS9 ADH1A ADH1B ADH1C ADH4 ADIPOQ ADIPOR1 ADIPOR2 ADK ADM ADORA2A ADRA1A ADRA2A ADRA2B ADRB2 ADRB3 AEBP1 AFP AGER AGGF1 AGPAT1 AGPAT2 AGT AGTR1 AHCY AHR AHSA1 AHSG AICDA AIMP2 AIRE AKR1A1 AKR1B1 AKR1B10 AKR1D1 AKT1 AKT2 ALB ALDH18A1 ALDH1A1 ALDH1A2 ALDH1A3 ALDH1B1 ALDH2 ALDH4A1 ALDH8A1 ALDOB ALLC ALMS1 ALOX12 ALOX15 ALOX5 ALOXE3 ALPP AMD1 AMFR AMPD1 AMPD2 ANGPT1 ANGPT2 ANGPTL2 ANGPTL3 ANGPTL4 ANGPTL6 ANGPTL8 ANPEP ANXA1 ANXA6 AOX1 APCDD1 APLN APOA1 APOA2 APOA4 APOA5 APOB APOC1 APOC3 APOC4 APOD APOE APOF APOM APOO APP APPL1 APPL2 APRT AQP12A AQP7 AQP9 AR AREG ARG2 ARID1A ARID4B ARNT ARR3 ARRB1 ARRDC3 ARSH ART3 ARV1 ASNS ASPG ASRGL1 ASS1 ASXL2 ATF2 ATF3 ATF4 ATF6 ATG16L1 ATG3 ATG5 ATG7 ATIC ATM ATN1 ATP5F1B ATP5IF1 ATP6AP1 ATP7B ATP8B1 ATRNL1 AVP AWAT1 AZGP1 AZU1 B3GAT1 BAAT BAMBI BATF3 BAX BBC3 BCAP31 BCAT1 BCHE BCL2 BCL2A1 BCL6 BCO1 BCO2 BCS1L BDNF BECN1 BEST1 BGLAP BHLHE23 BHLHE40 BHMT BID BIRC2 BIRC3 BLVRA BMAL1 BMP4 BMP8B BMPER BMS1 BNIP3 BRD1 BRD2 BRD4 BRS3 BSCL2 BTBD8 C1QL3 C1QTNF1 C1QTNF3 C1QTNF5 C1QTNF9 C3 C3AR1 CA3 CALCA CALCR CAMKK2 CAP1 CAPN2 CARD6 CASP1 CASP2 CASP3 CASP8 CASP9 CASR CAT CAV1 CAVIN1 CBR1 CBS CCAR2 CCDC80 CCHCR1 CCK CCL11 CCL17 CCL19 CCL2 CCL20 CCL27 CCL4 CCL4L1 CCL4L2 CCL5 CCL7 CCN2 CCN3 CCN4 CCNC CCND1 CCR2 CCR5 CCR7 CCRL2 CD14 CD163 CD1D CD24 CD2AP CD34 CD36 CD38 CD40 CD40LG CD44 CD59 CD5L CD68 CD69 CD82 CDC42 CDH1 CDK4 CDK8 CDK9 CDKN1A CDKN2A CDKN2B CEACAM1 CEBPA CEBPB CEL CELA3A CELF1 CEP19 CEPT1 CERS1 CERS2 CERS6 CES1 CES2 CETP CFB CFD CFH CFLAR CFP CFTR CHCHD6 CHDH CHI3L1 CHIT1 CHKA CHPT1 CHRM3 CHUK CIDEA CIDEC CILP2 CISD2 CKAP4 CLCN2 CLNK CLOCK CLPB CLTC CLU CMA1 CMAS CMKLR1 CNBP CNDP2 CNR1 CNR2 CNTF COASY COL13A1 COL1A1 COL3A1 CORIN COX15 COX5A COX8A CP CPA1 CPEB4 CPN1 CPOX CPS1 CPT1A CPT1B CPT1C CPT2 CRACR2A CREB1 CREB3 CREB3L3 CREB5 CREBBP CREBZF CREG1 CRIPTO3 CRK CRLS1 CRMP1 CRNKL1 CROT CRP CRTC1 CRTC2 CS CSF2 CSF3 CSF3R CTDSP2 CTF1 CTNNA1 CTNNA3 CTNNB1 CTRL CTSA CTSB CTSD CTSG CTSS CUX1 CWF19L1 CX3CL1 CXADR CXCL1 CXCL10 CXCL13 CXCL16 CXCL2 CXCL5 CXCL8 CXCL9 CXCR2 CXCR3 CXCR4 CXCR6 CYBA CYBB CYCS CYP17A1 CYP19A1 CYP1A1 CYP1A2 CYP1B1 CYP27A1 CYP27B1 CYP2A6 CYP2B6 CYP2D6 CYP2D7 CYP2E1 CYP2J2 CYP2R1 CYP3A4 CYP3A7 CYP4A11 CYP4F2 CYP4F3 CYP51A1 CYP7A1 CYP7B1 CYP8B1 DAPK2 DAPK3 DBP DCN DCTN4 DDAH1 DDC DDIT3 DDOST DDX3X DDX60L DECR1 DENR DEPP1 DEPTOR DES DGAT1 DGAT2 DGCR8 DGUOK DHCR7 DHDDS DHRS11 DHRS7 DICER1 DIO3 DKK1 DLAT DLK1 DLL4 DMD DMGDH DNAH8 DNAJB9 DNASE2 DNER DNLZ DNM1L DNMT1 DNMT3B DPP4 DPYD DPYSL3 DSPP DUOX1 DUOX2 DUSP12 DUSP26 DUSP9 DYRK3 E2F1 EBP ECD EDA EDN1 EDNRA EEF1A1 EGF EGFR EGLN1 EGR1 EHBP1L1 EHMT1 EIF2AK1 EIF2AK3 EIF2AK4 EIF2B5 EIF2S1 EIF2S2 EIF2S3 EIF4E ELANE ELAVL2 ELN ELOVL2 ELOVL5 ELOVL6 ENHO ENO2 ENO3 ENPP1 ENTPD1 EP300 EPAS1 EPCAM EPHB2 EPHB6 EPO ERBB4 ERBIN ERCC1 ERCC2 ERFE ERG ERLIN1 ERN1 ERP44 ESR1 ESR2 ESRRA ESRRB ETFA ETFB ETFDH ETNPPL ETS1 EXOSC3 EZH2 F12 F2 F2R F2RL1 F5 FABP1 FABP2 FABP4 FABP5 FADS1 FADS2 FAF2 FAM168B FAM3A FAM3B FAM3C FANK1 FAP FARSB FAS FASN FAT1 FBL FBN1 FBP1 FBXO3 FBXW5 FBXW7 FCGR2B FCGR3A FCGR3B FDFT1 FERMT2 FETUB FFAR1 FFAR2 FFAR4 FGF1 FGF19 FGF20 FGF21 FGF23 FGF5 FGFBP3 FGFR4 FGL1 FGR FIS1 FLII FLT1 FN1 FNDC5 FOLR2 FOS FOSB FOSL1 FOSL2 FOXA1 FOXA2 FOXA3 FOXO1 FOXO3 FPR1 FPR2 FSCN1 FSD1 FSD1L FST FSTL1 FSTL3 FTO FUNDC2 FUT1 FUT4 FZD4 FZD7 G0S2 G6PC1 G6PD GAB2 GABPA GABRD GADD45A GAL GALR1 GAPDH GATAD2A GATM GC GCG GCGR GCK GCKR GCLC GCLM GDE1 GDF1 GDF15 GDF2 GDNF GFER GGH GGPS1 GGT1 GGTLC1 GGTLC3 GH1 GHR GHRL GHSR GIP GIPR GLB1 GLI2 GLP1R GLP2R GLRX GLUL GNA12 GNAI1 GNAI3 GNAO1 GNE GNMT GOLGA6A GOLM1 GORASP1 GOT2 GP1BA GPAM GPBAR1 GPC3 GPC4 GPD1 GPD1L GPI GPR119 GPR151 GPR183 GPR31 GPR35 GPR42 GPRC6A GPS2 GPT GPX1 GPX4 GRAP2 GRB2 GRK2 GRN GSDMD GSK3B GSTA1 GSTA4 GSTK1 GSTM1 GSTM2 GSTP1 GSTT1 GTF2H1 GZMB H2AX H4C1 H4C11 H4C12 H4C13 H4C14 H4C15 H4C2 H4C3 H4C4 H4C5 H4C6 H4C8 H4C9 H6PD HACD1 HADH HADHA HADHB HAMP HAS3 HAVCR1 HAVCR2 HBA1 HCAR2 HCFC1 HCLS1 HDAC1 HDAC2 HDAC3 HDAC5 HDAC9 HDLBP HEBP1 HFE HGF HHEX HIF1A HILPDA HJV HKDC1 HLA-A HLA-C HLA-DQA1 HLA-DQB1 HLA-DQB2 HLA-DRB1 HM13 HMGB1 HMGCR HMOX1 HNF1A HNF1B HNF4A HNRNPA1 HNRNPA2B1 HNRNPM HNRNPU HORMAD2 HOXD13 HP HPGDS HPSE HRG HSD11B1 HSD17B13 HSD17B4 HSD17B6 HSD17B7 HSF1 HSP90AA1 HSPA12A HSPA1A HSPA1B HSPA4 HSPA5 HSPA8 HSPG2 HTR1B HTR2A HTR2B HYCC1 HYOU1 IBTK ICAM1 ICOSLG IDH2 IFNA1 IFNA13 IFNA2 IFNAR1 IFNB1 IFNG IFNL3 IFNL4 IFTAP IGF1 IGF2 IGF2BP2 IGFALS IGFBP1 IGFBP2 IGFBP4 IGFBP7 IGLL1 IK IKBKB IKBKG IL10 IL11 IL11RA IL13 IL13RA2 IL15 IL17A IL17RA IL18 IL1A IL1B IL1R1 IL1RN IL2 IL20 IL20RA IL22 IL25 IL2RA IL2RB IL3 IL32 IL33 IL37 IL4 IL6 IL6ST IMMP2L INPP5D INS INSIG1 INSIG2 INSR INTU IP6K1 IQGAP2 IRAK1 IRF2BP2 IRF3 IRF6 IRF7 IRGM IRS1 IRS2 ISG20 ISYNA1 ITCH ITGA1 ITGA5 ITGAM ITGAV ITGAX ITGB1 ITGB2 ITIH4 ITPR2 JAG1 JAK1 JAK2 JAZF1 JCAD JUN JUNB JUND KCNAB2 KCTD17 KDM4B KDM5D KDR KDSR KEAP1 KHDRBS1 KHK KHSRP KLB KLF15 KLF4 KLF6 KLHL1 KLK3 KLRC4-KLRK1 KLRK1 KMT2B KMT2D KRT18 KRT19 KRT23 KRT8 LALBA LAMA1 LAMP1 LAMP3 LAPTM4B LARS1 LATS2 LBP LBR LCAT LCN2 LCOR LCP1 LDLR LDLRAP1 LECT2 LEF1 LEP LEPR LGALS14 LGALS3 LGALS3BP LGR6 LIF LILRB4 LIM2 LIPA LIPE LITAF LMNA LMNB2 LNPEP LOC102724197 LOXL2 LPAR2 LPAR3 LPCAT3 LPIN1 LPL LRP1 LRP6 LRPAP1 LRPPRC LRRC7 LSAMP LTB LTF LUC7L3 LUM LYPLAL1 LYRM4 LYZ MACROH2A1 MADCAM1 MAK16 MAOA MAP1LC3B MAP2K1 MAP2K7 MAP3K11 MAP3K5 MAP3K7 MAP3K8 MAPK1 MAPK14 MAPK3 MAPK8 MARCHF8 MARS1 MAS1 MAT1A MAT2B MBD2 MBOAT7 MBTPS1 MBTPS2 MC4R MCAT MCF2L MCHR1 MCL1 MCTS1 MEFV MEN1 MERTK MET MFAP1 MFN2 MFRP MGAM MGAT2 MGLL MID1IP1 MIF MIOX MKRN1 MLKL MLXIP MLXIPL MLYCD MMD MMP1 MMP10 MMP13 MMP2 MMP9 MMRN1 MOCOS MOGAT1 MOGAT3 MOK MPI MPO MPP1 MPRIP MPST MRC1 MRGPRX1 MRGPRX3 MRGPRX4 MRPS7 MSRA MST1 MST1R MSTN MT-CO1 MT-CO2 MT-CO3 MT-ND3 MT-ND6 MT1B MTDH MTG1 MTHFR MTMR11 MTOR MTRR MTTP MUC1 MUC2 MYC MYD88 MYDGF MYLIP MYOM2 NAAA NADK2 NAMPT NAT10 NBN NCAN NCF1 NCF2 NCK2 NCOA2 NCOA3 NEIL1 NES NEU1 NFE2L2 NFKB1 NHS NLRC4 NLRC5 NLRP2 NLRP3 NLRX1 NMRK1 NMU NNMT NOC2L NOCT NOG NOS1 NOS1AP NOS2 NOS3 NOTCH1 NOX1 NOX4 NPC1 NPC1L1 NPC2 NPPC NQO1 NR0B2 NR1D1 NR1H3 NR1H4 NR1I2 NR1I3 NR2C2 NR2E1 NR3C1 NR3C2 NR4A1 NR4A2 NR5A2 NREP NRF1 NRG4 NRIP1 NSD1 NSD2 NSMCE2 NTRK2 NTS NUCB2 NUDT11 NUP62 NUS1 OCLN OGT OLR1 OPA1 OPCML OPN1LW OR10A4 OR10J5 ORAI1 OSBPL3 OSBPL5 OTC OXER1 P2RX1 P2RX2 P2RX3 P2RX4 P2RX5 P2RX6 P2RX7 P2RY1 P2RY2 P4HA1 P4HB PACC1 PAEP PAG1 PAPPA PAQR3 PAQR7 PARP1 PARP2 PARVB PC PCBP4 PCK1 PCK2 PCSK9 PCTP PDC PDE4A PDGFC PDGFRB PDIA3 PDIK1L PDK4 PDLIM3 PDZK1 PECAM1 PEMT PEX1 PF4 PGAP6 PGLYRP2 PGM1 PGRMC1 PHB1 PHGDH PHKA2 PHKG2 PHLPP2 PIAS4 PIF1 PIGR PIK3CA PIK3CB PIK3CD PIK3CG PIK3R1 PIK3R3 PIN1 PINK1 PITX3 PIWIL2 PKM PKNOX1 PLA2G4C PLA2G6 PLA2G7 PLAAT4 PLAU PLCG1 PLD1 PLEKHO1 PLG PLIN1 PLIN2 PLIN3 PLIN5 PLK4 PLPP1 PLPP3 PLPP7 PLPPR4 PLTP PMCH PML PMM2 PNO1 PNPLA2 PNPLA3 PNPLA6 POC1A POLD1 POLDIP2 POLG POLG2 POLR3A POMC PON1 POSTN POTEF POU2F1 PPARA PPARD PPARG PPARGC1A PPARGC1B PPID PPIF PPIG PPM1K PPP1R15A PPP1R3B PPP1R3C PPP1R3G PQBP1 PRDM16 PRDX2 PRDX4 PRDX5 PREP PRF1 PRG4 PRKAA1 PRKAA2 PRKAB1 PRKACA PRKAR1A PRKCA PRKCB PRKCD PRKCE PRKD1 PRKDC PRL PRLR PRM3 PRMT1 PRMT3 PRMT5 PRMT7 PRPF31 PRRT2 PRTN3 PRX PSIP1 PSMA5 PSMD10 PSMD12 PSME3 PSPH PTBP1 PTEN PTGES PTGFRN PTGS1 PTGS2 PTK2B PTMA PTN PTPA PTPN1 PTPN11 PTPN2 PTPN6 PTPRC PTPRD PTRH2 PTX3 PWWP3A PYCARD RAB40B RAB5A RABGEF1 RAC2 RAG2 RAP1A RAPGEF3 RAPGEF4 RARA RARRES1 RARRES2 RASSF1 RBL1 RBM38 RBMS3 RBP4 RCBTB1 RDX REG3G RELA REN RENBP REPIN1 RERE RETN RETSAT RIGI RIPK1 RIPK3 RLN2 RMND1 RNF125 RNF19A ROBO3 ROCK1 RORA ROS1 RPE65 RPS6KB1 RRM2B RTCA RTL1 RTRAF RUNX1 RUNX2 RUNX3 RYR2 S100A10 S100A16 S100A4 S100A8 S1PR1 SACK1A SAMM50 SAR1B SARM1 SART1 SAV1 SCARB1 SCD SCO2 SCP2 SDF2L1 SELE SELENBP1 SELENOP SELL SELP SELPLG SEMA6A SERPINA1 SERPINA4 SERPINA6 SERPINB2 SERPINB6 SERPINE1 SERPINF1 SESN2 SESN3 SET SETD2 SETMAR SFRP4 SFRP5 SGK1 SGMS2 SHBG SHC1 SHH SHMT1 SI SIAH1 SIGLEC1 SIGLEC7 SIK1 SIK2 SIN3A SIRT1 SIRT2 SIRT3 SIRT4 SIRT6 SIRT7 SKI SLBP SLC10A1 SLC10A2 SLC11A2 SLC12A9 SLC13A1 SLC13A5 SLC16A1 SLC16A11 SLC17A5 SLC1A2 SLC22A1 SLC22A5 SLC22A8 SLC25A13 SLC25A47 SLC26A3 SLC27A2 SLC27A4 SLC27A5 SLC2A1 SLC2A12 SLC2A2 SLC2A4 SLC2A8 SLC31A1 SLC35A2 SLC38A8 SLC39A14 SLC3A2 SLC40A1 SLC47A1 SLC4A1 SLC51A SLC52A1 SLC5A2 SLC6A2 SLC7A11 SLC7A5 SLCO1A2 SLCO1B1 SLCO1B3 SLCO2B1 SLCO6A1 SLPI SLURP1 SMAD4 SMAD7 SMARCA1 SMARCA4 SMCP SMN1 SMN2 SMOC2 SMPD1 SMUG1 SMURF1 SNAI1 SNAP25 SNX10 SOAT2 SOCS1 SOCS3 SOD1 SOD2 SORBS1 SORD SORT1 SOST SOX9 SP1 SP4 SPARC SPG7 SPHK2 SPINK1 SPINT1 SPP1 SPPL3 SPRED2 SPRR2A SPTBN1 SPX SQLE SQSTM1 SRA1 SREBF1 SREBF2 SRI SRRM2 SRSF10 SRSF3 SSTR4 ST14 ST3GAL4 ST6GAL1 ST8SIA4 STAM STAM2 STAR STAT1 STAT3 STAT4 STAT5A STAT5B STAT6 STC2 STEAP4 STING1 STK11 STK24 STK25 STS SUCNR1 SUGP1 SULF1 SULT1E1 SUOX SUV39H2 SYCE1L SYCP2 SYK SYNPO SYT1 SYVN1 TAC1 TARS2 TBK1 TBL1X TBL1XR1 TBL1Y TCF3 TCF7 TCF7L2 TEK TERF2IP TERT TET2 TF TFAM TFEB TFF3 TFR2 TFRC TG TGFA TGFB1 TGFB1I1 TGM2 THBD THEM5 THRB THRSP TICAM1 TIMD4 TIMM8A TIMP1 TIMP2 TIMP3 TIPARP TLCD3B TLL1 TLR1 TLR2 TLR3 TLR4 TLR6 TLR7 TLR8 TLR9 TM6SF2 TM7SF2 TMBIM1 TMBIM6 TMC4 TMED2 TMEFF2 TMEM127 TMPO TMPRSS11D TMPRSS6 TNC TNF TNFAIP3 TNFRSF10B TNFRSF11B TNFRSF1A TNFRSF1B TNFRSF4 TNFRSF6B TNFSF10 TNFSF11 TNFSF13B TNFSF14 TOLLIP TOR1AIP1 TP53 TP53BP1 TP63 TPH1 TPO TPPP3 TRAF3 TRAF6 TRAPPC11 TRAPPC9 TREH TREM1 TRERF1 TRIB1 TRIB3 TRIM13 TRIM24 TRIM27 TRIM47 TRIM69 TRIM8 TRPC4AP TRPC5 TRPV1 TRPV4 TSKU TSN TSPO TUBA8 TUBB2A TWIST2 TXN TXNIP TXNRD1 TXNRD3 TYMP TYMS UBD UBE2Z UBE3A UBQLN4 UCP1 UCP2 UCP3 UGCG UGT1A1 UGT1A10 UGT1A4 UGT1A6 UGT1A7 UGT1A8 UGT2B4 ULK1 UNC5B UROD USE1 USP10 USP18 USP4 UTRN UVRAG VAV3 VCAM1 VCP VDAC1 VDR VEGFA VEGFC VIP VLDLR VMA12 VNN1 VSIG4 VTN WNK1 WNT3A WWTR1 XBP1 XCL1 XIAP XPO4 XPR1 XRCC4 XYLT2 YAP1 YME1L1 YY1 ZBTB16 ZBTB20 ZBTB38 ZC3H12A ZC4H2 ZFP36 ZFP36L1 ZFP90 ZGLP1 ZGPAT ZHX2 ZMPSTE24 ZNF236 ZNF267 ZNF300 ZNF512

Column: JCMM-28-e70096-s001.csv--gene2; JCMM-28-e70096-s001.csv--gene2_no_duplication
Genes (1293): AARS1 AATF ABCA12 ABCB6 ABCE1 ABCF1 ABT1 ACO1 ACTB ADA2 ADAR ADGRE5 ADGRL2 ADIPOR2 ADNP ADORA1 ADSL AFF2 AFF3 AFF4 AGGF1 AGO1 AGO2 AGO3 AHR AJUBA AKAP1 AKAP12 AKAP8 AKAP8L ALKBH1 ALKBH5 AMBRA1 ANLN ANOS1 ANXA2 ANXA4 AP3B1 APC APEX1 APOBEC3C APP APTX AQR AR AREG ARID1A ARID1B ARID2 ARID3A ARID4B ARID5B ARNT ASAP2 ASCC1 ASCC3 ASCL1 ASCL2 ASH1L ASTN2 ASXL1 ASXL3 ATF3 ATF4 ATF6 ATF7IP ATP5F1C ATP7B ATR ATRX ATXN1L ATXN2 ATXN7L3 AUH AURKA AURKB B2M B4GALNT1 B4GALT5 BACC1 BACH1 BACH2 BAHCC1 BANF1 BAP1 BARD1 BATF3 BAZ1A BBOX1 BCCIP BCL11A BCL11B BCL2L10 BCL6 BCL7A BCL7B BCL9 BCLAF1 BCOR BEGAIN BHLHE41 BLM BLOC1S3 BMAL1 BMI1 BMPR2 BOD1 BOP1 BRCA1 BRCA2 BRD2 BRD4 BRD7 BRD8 BRD9 BRDT BRIX1 BTF3 BUB3 BUD13 C1GALT1 C1GALT1C1 C9 C9orf72 CACTIN CALR CARM1 CASP8AP2 CBFA2T3 CBFB CBX3 CCAR1 CCAR2 CCDC124 CCNF CCNK CCT4 CD274 CD83 CDC40 CDC73 CDK11B CDK12 CDK7 CDK8 CDYL CDYL2 CEBPA CEBPB CEBPD CEBPZ CELF1 CELSR2 CENPA CENPI CFTR CGAS CHAF1A CHAF1B CHCHD10 CHCHD2 CHD1 CHD2 CHD3 CHD4 CHD7 CHD8 CHD9 CHERP CHKA CHTOP CHUK CIC CIRBP CISD2 CISH CIT CITED2 CIZ1 CKAP4 CLPB CNBP CNOT1 CNOT10 CNOT2 CNOT3 CNOT7 CNOT8 COMP COP1 COPS2 COX4I1 CPEB4 CPPED1 CPSF1 CPSF2 CPSF3 CPSF6 CPSF7 CPT1A CREBBP CRNKL1 CSE1L CSTF1 CSTF2 CSTF2T CTBP1 CTCF CTNNB1 CWC22 CWC27 CXXC1 CYP2J2 DAXX DAZAP1 DAZAP2 DCP2 DDX1 DDX19B DDX20 DDX21 DDX24 DDX27 DDX28 DDX39B DDX3X DDX47 DDX5 DDX51 DDX52 DDX54 DDX55 DDX59 DDX6 DEDD DELE1 DGCR8 DHX30 DHX36 DHX8 DHX9 DICER1 DIMT1 DIS3 DISC1 DKC1 DLGAP2 DLL3 DLX1 DNAJC2 DNAJC21 DNER DNMT1 DNMT3A DNMT3B DOCK5 DOCK8 DOT1L DPF1 DPF2 DPF3 DPPA5 DROSHA DTX3L DUS3L E2F1 E2F3 E4F1 EED EEF1AKMT4 EEF2 EFEMP1 EFTUD2 EGFL6 EHF EHMT1 EHMT2 EIF2AK1 EIF2AK3 EIF2AK4 EIF2B3 EIF2S1 EIF2S2 EIF3A EIF3D EIF3G EIF3H EIF3L EIF4A1 EIF4A2 EIF4A3 EIF4B EIF4E EIF4E2 EIF4G1 EIF4G2 EIF5A EIF6 ELAC2 ELAVL1 ELF3 ELF4 ELL ELL2 ELP1 EMP2 ENC1 ENG EP300 EP400 EPAS1 EPHA2 EPRS1 ERBB2 ERCC4 ERCC5 ERCC6 ERF ERG ERI2 ERN1 ERO1A ESF1 ESR1 ESR2 ESRP2 ESRRA ETF1 ETS1 ETS2 ETV4 ETV6 EWSR1 EXOC5 EXOSC10 EXOSC2 EXOSC3 EXOSC5 EXOSC9 EZH1 EZH2 FAM120A FASLG FASTKD2 FASTKD4 FAT1 FBL FBXO11 FBXW7 FEN1 FES FGF13 FIP1L1 FIS1 FKBP10 FKBP4 FLI1 FLNB FMR1 FOSL1 FOXA1 FOXA2 FOXC1 FOXD1 FOXD3 FOXE3 FOXF1 FOXK1 FOXK2 FOXM1 FOXO1 FOXP1 FTO FUBP1 FUBP3 FURIN FUS FXR1 FXR2 G3BP1 G3BP2 GALNT14 GALNT3 GANAB GARS1 GAS1 GATA1 GATA2 GATA3 GATAD2A GCG GDF11 GDF6 GDPD5 GEMIN2 GEMIN5 GFER GIGYF2 GIPC1 GLI1 GLO1 GLRX3 GLUD1 GNL3 GPKOW GPRC5A GPS2 GPX1 GRHL2 GRIN2B GRSF1 GRWD1 GSK3B GSPT2 GSTO1 GTF2B GTF2F1 GUCY1A1 GUCY1B1 H2AZ1 H3-3A HAND1 HAND2 HAPSTR1 HCFC1 HDAC1 HDAC2 HDAC7 HDDC3 HDGF HDGFL2 HECTD1 HELLS HELZ HEMK2 HES7 HHEX HINFP HLTF HMGA1 HMGB2 HMGN3 HNF1A HNF1B HNF4A HNRNPA0 HNRNPA1 HNRNPA2B1 HNRNPA3 HNRNPAB HNRNPC HNRNPD HNRNPDL HNRNPF HNRNPH1 HNRNPK HNRNPL HNRNPLL HNRNPM HNRNPU HNRNPUL1 HOPX HOXA1 HOXB13 HOXB4 HOXB8 HOXB9 HOXC4 HOXC6 HPRT1 HPS1 HPSE HSF1 HSF2 HSPA5 HSPD1 HUWE1 ICE1 ID1 IDH1 IDH3A IER5 IFI16 IFI27 IFIT2 IGF1 IGF2BP1 IGF2BP2 IGF2BP3 IGFBP5 IKZF1 IKZF3 IKZF5 IL6 IL6R ILF2 ILF3 IMMP1L IMP3 IMPDH1 IMPDH2 INSR INTS11 INTS12 INTS8 IQANK1 IRAK4 IRF1 IRF2BP2 IRF3 IRF4 IRF9 IRX4 ITGA2 ITGAV JAK2 JARID2 JCAD JDP2 JMJD1C JUN JUNB JUND KAT2B KAT5 KAT7 KAT8 KCNK1 KCNQ2 KDM1A KDM1B KDM2B KDM3A KDM4A KDM5A KDM5D KDM6A KDM6B KHDRBS1 KHSRP KIF1C KIF20A KLF10 KLF11 KLF15 KLF2 KLF3 KLF4 KLF5 KLF6 KLF7 KMT2A KMT2C KMT2D KMT5A KMT5C KPNB1 KRAS KRR1 L1CAM LAD1 LARP4 LARP7 LARS1 LCLAT1 LCN2 LDB1 LDHA LFNG LGALS4 LIMK1 LIN28A LIN28B LIN54 LIX1L LMNA LMNB1 LMO1 LMTK2 LOXL2 LPAR2 LRWD1 LSG1 LSM11 LSM7 LUC7L2 LYPLA1 MACROH2A1 MAF MAF1 MAFB MAGOH MAK16 MALT1 MAP2K7 MAP3K21 MAP3K7 MAP4K4 MAPK6 MAPK7 MAPKAPK5 MARCKS MARK2 MATR3 MAX MAZ MBD2 MBNL1 MBNL2 MCM2 MCM6 MCM7 MCRS1 MDK MDM2 MECP2 MED1 MED12 MED25 MED9 MEF2C MEIS2 MELK MEN1 MEOX1 MEPCE MESP2 METAP1 METAP2 METTL1 METTL14 METTL18 METTL3 MFAP2 MFRP MGAT1 MIEN1 MITF MLKL MLLT10 MLX MLXIP MNT MOCS2 MORC2 MOV10 MPG MPHOSPH8 MRTFA MSI1 MSI2 MST1 MT-CO1 MTA1 MTAP MTF1 MTF2 MTHFD1 MTOR MTPAP MTREX MUC1 MXD3 MYB MYBL1 MYBL2 MYC MYCL MYCN MYO6 MYRF MYT1 N4BP3 NAA15 NANOG NAP1L3 NBAS NCBP1 NCBP2 NCOA3 NCOA4 NCOR2 NDP NEDD9 NELFE NEMF NFATC1 NFATC3 NFE2L1 NFE2L2 NFIA NFIL3 NFKBIA NFYA NFYB NIP7 NIPBL NKRF NKX2-2 NKX2-5 NNT NOL12 NOLC1 NONO NOTCH2NLA NPM1 NR0B1 NR1H4 NR2C2 NR2E3 NR2F2 NRAS NRDE2 NREP NSD2 NSD3 NSUN2 NSUN4 NSUN5 NSUN6 NTNG1 NUCLEOLIN NUDT21 NUDT3 NUFIP2 NUP35 NUPR1 NUSAP1 OBI1 OGFOD1 OGG1 OGT OMA1 ONECUT2 ORAI3 OTUD5 OTUD6B OVOL1 OXR1 PA2G4 PABIR1 PABPC1 PABPC4 PABPN1 PADI2 PAF1 PAK4 PALB2 PAN2 PAPOLA PARN PARP1 PARP2 PAX2 PAX6 PAX7 PAX9 PBRM1 PCBP1 PCBP2 PCBP3 PCF11 PCLAF PDCD10 PDCD4 PDE10A PDGFRB PDK1 PDPN PDX1 PEBP1 PEG10 PELP1 PER2 PES1 PEX5 PGR PHB2 PHF10 PHF14 PHF19 PHF2 PHF20 PHF20L1 PHF6 PIEZO1 PIK3CA PITX1 PITX2 PIWIL1 PKM PKNOX1 PLAGL1 PLAGL2 PLCG2 PML PMVK PNN PNPT1 POFUT1 POGLUT1 POLA1 POLK POLR1D POLR1G POLR2A POLR2G POM121 POU2AF1 POU3F2 POU5F1 PPARD PPARGC1A PPARGC1B PPFIA1 PPIG PPIL4 PPM1G PPP1R10 PPP1R13L PPP1R2 PPP1R8 PPP3CC PRAM1 PRDM1 PRDM11 PRDM15 PRDX2 PRKAA1 PRKAB1 PRKCI PRKG1 PRMT1 PRMT5 PRMT6 PRMT9 PROCR PROM1 PROX1 PRPF19 PRPF3 PRPF31 PRPF38A PRPF39 PRPF4 PRPF6 PRPF8 PRR14L PRRX1 PSIP1 PSMA1 PSMD13 PTBP1 PTEN PTGES3 PTGS2 PTP4A1 PTPN2 PTPN6 PTPRN PUF60 PUM1 PUM2 PUS1 PUS10 PXN QKI QPRT RACK1 RAD21 RAE1 RAF1 RALA RAP1GAP RASSF2 RAVER1 RB1 RBBP8 RBFOX2 RBL2 RBM14 RBM15 RBM17 RBM19 RBM22 RBM25 RBM26 RBM27 RBM34 RBM38 RBM39 RBM47 RBM8A RBMS1 RBMX RBPJ RC3H1 RCC2 RECQL RECQL4 RELA REN RFX5 RIOK3 RNF113A RNF123 RNF168 RNF181 RNF187 RNF2 RNF20 RNF6 RO60 ROBO1 RORC RP2 RPL11 RPL18 RPL23A RPL28 RPL5 RPLP0 RPS10 RPS11 RPS19 RPS2 RPS25 RPS3 RPS3A RPS5 RPS6 RPS6KA5 RPS6KB1 RPS6KB2 RREB1 RRM2 RRP9 RTF1 RTF2 RUNX1 RUNX3 RUVBL1 RUVBL2 RYBP S100A8 SAFB SAFB2 SALL4 SART1 SART3 SASH1 SATB1 SBDS SCAF4 SCAF8 SCAP SCD SCN2A SDAD1 SDC1 SENP1 SEPHS1 SEPTIN2 SERBP1 SET SETD2 SETD7 SETDB1 SF1 SF3A1 SF3A2 SF3A3 SF3B1 SF3B3 SF3B4 SF3B5 SFMBT1 SFPQ SFRP2 SGK1 SHARPIN SHQ1 SIK3 SIN3A SIN3B SIRT1 SIRT6 SIRT7 SIX2 SIX5 SIX6 SKA3 SKI SKIC2 SKIC8 SKIDA1 SKP2 SLBP SLC39A7 SLC4A11 SLFN11 SLFN5 SLIRP SLIT2 SLTM SMAD2 SMAD3 SMAD4 SMAD5 SMARCA2 SMARCA4 SMARCB1 SMARCC1 SMARCD1 SMARCD2 SMARCD3 SMC1A SMG6 SMG7 SMN1 SMNDC1 SMO SMUG1 SMURF1 SMYD3 SNAI1 SNAI2 SND1 SNRNP200 SNRNP70 SNRPB SNRPC SNRPE SNTA1 SNW1 SOCS3 SOD1 SON SORL1 SOX11 SOX15 SOX2 SOX21 SOX4 SOX6 SOX9 SP1 SP140 SP2 SPANXA2 SPIN1 SPINDOC SPRR5 SPTB SREBF1 SREBF2 SRF SRFBP1 SRP68 SRPK2 SRRT SRSF1 SRSF2 SRSF3 SRSF4 SRSF5 SRSF6 SRSF7 SRSF9 SSB SSRP1 STAG1 STAG2 STAT1 STAT2 STAT3 STAT5A STAT6 STAU1 STAU2 STIM1 STING1 STIP1 STK11 STRIP1 STRN3 SUB1 SUCLG1 SUGP1 SUGP2 SUPT16H SUPT4H1 SUPT6H SUPV3L1 SUV39H1 SUZ12 SYF2 SYK SYNCRIP TADA2B TAF1 TAF15 TAF9 TAFAZZIN TAL1 TARBP2 TARDBP TBL1XR1 TBP TBPL1 TBX3 TBXT TCF12 TCF19 TCF21 TCF3 TCF4 TCF7L1 TCF7L2 TDG TEAD2 TEAD4 TEK TENM1 TERT TET1 TET2 TEX10 TFAM TFAP2C TFDP1 TFE3 TFEB TFIP11 TGFB1 TGM2 THAP1 THAP11 THOC1 TIA1 TIAL1 TIAM1 TINCR TIPARP TLE2 TLE3 TLE5 TLK1 TLK2 TLR10 TLR2 TMED9 TMEFF2 TMEM102 TMEM119 TMPO TMPRSS4 TNFAIP8 TNFRSF1A TNRC6A TNRC6C TOPBP1 TP53 TP53BP1 TP63 TP73 TPR TRA2A TRA2B TRAF3IP2 TRAF4 TREM2 TRIM28 TRIM56 TRIM6 TRIM71 TRIM8 TRIP6 TRNAU1AP TRPS1 TRPV2 TSHZ1 TSR2 TUFM TUT4 TUT7 TXNDC9 TYMS U2AF1 U2AF2 U2SURP UBE2B UBE2C UBE2I UBE2K UBE2L3 UBE3A UBL5 UBR5 UBR7 UBTF UCHL5 UFM1 UFSP2 UGDH UGP2 UHRF1 UPF1 UPF2 USF2 USP11 USP15 USP22 USP27X USP28 USP34 USP51 USP7 UTP18 UTP3 VDR WBP11 WDR3 WDR43 WDR5 WDR77 WRAP53 WRN WTAP WWTR1 XAB2 XBP1 XPA XPC XPO1 XPO5 XRCC5 XRCC6 XRN1 XRN2 YAP1 YBX1 YBX3 YEATS2 YEATS4 YTHDC2 YTHDF2 YWHAG YY1 ZBP1 ZBTB10 ZBTB16 ZBTB33 ZBTB7B ZC3H11A ZC3H18 ZC3H3 ZC3H8 ZC3HAV1 ZCCHC4 ZEB1 ZEB2 ZFAND3 ZFP36L2 ZFP64 ZFP90 ZFPM2 ZFR ZFX ZIC2 ZMAT3 ZMYND11 ZMYND8 ZNF106 ZNF143 ZNF213 ZNF217 ZNF281 ZNF335 ZNF347 ZNF384 ZNF395 ZNF410 ZNF503 ZNF574 ZNF598 ZNF609 ZNF622 ZNF800 ZRANB1 ZRANB2 ZRSR2 ZZZ3
